Paper: PMC4270888
Source: Rummagene, which extracts columns of genes from supplementary tables. Genes are given as human symbols even where the study used another organism, and not in the table's order.

Column: v1.xml-Table_1-Gene_Symbol
Genes (15): C1QA, C1QB, C1R, C1RL, C1S, C2, C3, C3AR1, C4A, C4B, C4BPA, C4BPB, C5, C5AR1, C6

Column: v1.xml-Table_1-Gene_Symbol_1
Genes (14): C7, C9, CD55, CD59, CD93, CFB, CFH, CFHR1, CFI, CR1, CR2, CRP, MASP2, MBL2
